Paper: PMC10899198
Gene lists read by software from the paper's tables and supplementary files (Rummagene). Names were converted to human gene symbols, whatever the organism studied; row order is not kept.

Column: 41531_2024_Article_659.nxml-Table_1-GWAS_other_mapped_gene_s
Genes (16): ATP13A2, CHRNB1, DNAJC6, ELOVL7, GIGYF2, IP6K2, LCORL, LRRK2, PAM, PINK1, POLG, SNORC, TMEM163, TMEM230, TRIM40, VPS13C

Column: 41531_2024_659_MOESM3_ESM.xlsx-Supplementary_Table_2-Unnamed_4
Genes (73): ASXL3, BIN3, BST1, CAB39L, CAMK2D, CHRNB1, CLCN3, CNTN1, CRHR1, CRLS1, CTSB, CYRIB, DDRGK1, DLG2, DNAH17, DYRK1A, ELOVL7, FBRSL1, FCGR2A, FGD4, FGF20, FYN, GALC, GBF1, GCH1, GPNMB, GXYLT1, HIP1R, HLA-DRB5, IGSF9B, IP6K2, ITGA8, ITPKB, KANSL1, KCNIP3, KCNS3, KPNA1, LCORL, LRRK2, MAP4K4, MBNL2, MCCC1, MED12L, MIPOL1, NOD2, NSF, PAM, PMVK, RAB29, RETREG3, RIMS1, RIT2, RNF141, RPS12, RPS6KL1, SATB1, SCAF11, SEMA4A, SETD1A, SH3GL2, SIPA1L2, SLC44A4, SNCA, SPPL2B, SPTSSB, STK39, SYT17, TMEM163, TRIM40, VAMP4, VPS13C, WNT3, ZNF608

Column: 41531_2024_659_MOESM3_ESM.xlsx-Supplementary_Table_3-21_PARK_genes_and_summary_data_on_the_number_of_eQTLS_identified_in_the_brain_associated_with_the_expression_of_these_PARK_genes
Genes (21): ATP13A2, DNAJC13, DNAJC6, EIF4G1, FBXO7, GBA1, GIGYF2, HTRA2, LRP10, LRRK2, PARK7, PINK1, PLA2G6, POLG, PRKN, SNCA, SYNJ1, TMEM230, UCHL1, VPS13C, VPS35

Column: 41531_2024_659_MOESM3_ESM.xlsx-Supplementary_Table_4-Unnamed_8
Genes (19): ATP13A2, DNAJC13, DNAJC6, EIF4G1, FBXO7, GBA1, GIGYF2, LRRK2, PARK7, PINK1, PLA2G6, POLG, PRKN, SNCA, SYNJ1, TMEM184B, TMEM230, UCHL1, VPS13C

Column: 41531_2024_659_MOESM3_ESM.xlsx-Supplementary_Table_5-Unnamed_13
Genes (60): AREL1, ATP2A1, B3GALNT1, BAG3, BCL7C, C8orf58, CCAR2, CRLS1, CUEDC2, CYLD, DEPDC1B, DGKQ, DLST, DTX3L, FAM162A, FBXL19, FGF20, GBF1, GPR65, GUSB, H2BC13, IHO1, ITPKB, JADE2, KCTD7, KLHDC8B, KLHL7, KPNA1, LCORL, LRRK2, MALSU1, MAP4K4, MAP4K5, MED13, MEX3C, NMD3, NOD2, NUCKS1, NUP42, PPIP5K2, RABGEF1, SETD1A, SGF29, SH2B1, SLC50A1, SNCA, SNX20, STX4, TMEM248, TRIM26, TUFM, TYW1, UBE2R2, VAMP4, WDR5B, WDR6, ZKSCAN8, ZNF165, ZNF646, ZSCAN16

Column: 41531_2024_659_MOESM3_ESM.xlsx-Supplementary_Table_7-Unnamed_1
Genes (15): CHRNB1, DNAJC6, ELOVL7, GIGYF2, IP6K2, LCORL, LRRK2, PAM, PLA2G6, POLG, PRKN, TMEM163, TMEM230, TRIM40, VPS13C

Column: 41531_2024_659_MOESM3_ESM.xlsx-Supplementary_Table_11-Unnamed_17
Genes (48): ATP13A2, BCAS1, BIN3, CEP192, CTSB, DDX46, DLG2, DNAJC6, DYNC1LI1, ELOVL7, FANCI, FBXO7, GIGYF2, GIN1, GPR65, INTS2, IP6K2, IRAG1, LCORL, LRRK2, MAFF, MALSU1, MED12L, MRPS5, NCKIPSD, NMD3, NSF, PAM, PINK1, PLA2G6, PPIP5K2, PRKN, QRICH1, RABEP2, RNF141, SH3GL2, SLC25A20, SNCA, SNORC, SYNJ1, TEX2, TMEM163, TRIM40, TUBGCP3, UBAP2, VAMP4, VPS13C, ZBTB4

Column: 41531_2024_659_MOESM3_ESM.xlsx-Supplementary_Table_12-Unnamed_3
Genes (542): ABHD2, ABLIM1, ABR, ACADL, ACAT2, ADAM15, ADAMTS2, ADAMTS6, ADD1, ADK, AKAP13, AKR1B1, AKR1B10, ALKBH3, AMPD3, AMT, ANKS1A, ANLN, ANXA2, AP1S3, APEH, APLF, ARF4, ARHGAP11B, ARHGAP27, ARIH2, ARL17A, ARL17B, ASCC3, ASTN2, ATF6B, ATP13A2, ATP2A1, ATRIP, ATXN2L, B3GALNT1, BAALC, BAIAP2L1, BAIAP2L2, BATF2, BCAS1, BCAS3, BCKDK, BCL7C, BECN1, BICC1, BIN3, BLK, BLVRA, BPIFC, BRWD1, BTN2A2, BTN3A1, BTN3A2, C11orf58, C17orf75, C2CD4A, C3orf62, C4A, C8orf58, CACNA1A, CACNA1H, CACNA1S, CAMLG, CAPN8, CAVIN1, CCAR2, CCDC13, CCDC71, CCDC77, CCHCR1, CCNJ, CCNT2, CDA, CDC14B, CDC25A, CDC40, CDH23, CDH4, CDHR4, CDIN1, CDR2, CELSR2, CELSR3, CEMIP2, CENPP, CEP192, CFAP119, CFAP58, CHEK2, CHKA, CHRNA7, CHRNB1, CKAP5, CMSS1, CMTM6, CNTNAP1, COG5, COL25A1, COL4A6, CPNE4, CPNE8, CPOX, CPVL, CRHR1, CRIM1, CROCC, CTSB, D2HGDH, DALRD3, DAPK2, DCAF16, DCAF7, DCAKD, DDAH2, DDRGK1, DDX10, DDX60L, DIAPH3, DKK2, DLG2, DLGAP4, DMD, DNAH14, DNAJC6, DNM3, DOCK2, DPF3, DYNC1LI1, DYNC2H1, EDARADD, EFNA1, EGLN3, EHBP1L1, EIF3C, ELAPOR2, ELOVL7, EMCN, ENTHD1, ENTPD3, ENTREP3, EPCIP, ERI1, ESYT2, EVL, FAHD2A, FAM117A, FAM171A2, FAM178B, FAM43B, FANCI, FARSB, FBXL13, FBXL7, FBXO7, FBXW12, FDFT1, FDPS, FGF11, FGF14, FGF5, FLOT1, FMNL1, FTO, GABBR1, GADL1, GALC, GALNT2, GART, GBA1, GCNT2, GIGYF2, GIN1, GLB1, GLOD4, GMDS, GMPPB, GNG2, GNPDA2, GPNMB, GPR65, GPX1, GRAMD1B, GRAP2, GRID1, GRIK1, GRN, GTF2F2, GXYLT2, H2BC12, H3C10, H3C12, HCN3, HELZ, HERC1, HFE, HIF1A, HIRA, HLA-A, HLA-C, HLA-E, HLA-F, HLA-G, HMGN4, HOOK3, HS2ST1, HSD17B1, HSD17B4, HSD3B7, HSPB6, HSPH1, HTT, HYAL3, IHO1, IL27, IP6K2, IQCK, IRAG1, ITGA2B, ITGA8, ITGAM, ITPA, ITPKB, KANSL1, KAT8, KCNIP1, KCNIP3, KCNJ13, KCNMB4, KIAA0319L, KIAA0930, KIF24, KIFAP3, KLF12, KLHDC8B, KLHL7, LARGE1, LAT, LCORL, LEPROT, LGMN, LRCH3, LRRC37A2, LRRC37A3, LRRC7, LRRIQ3, LRRK2, LY6G5B, LY75, LYVE1, LZTS3, MAFF, MAL, MALSU1, MAML2, MAN1A1, MAPT, MCF2, MCM6, MECOM, MED13, MEOX2, MEX3C, MFAP2, MIB1, MICB, MKRN3, MNAT1, MND1, MRGPRF, MROH2B, MRPL34, MSH4, MSTO1, MTMR12, MTMR6, MTX1, MUC1, MYO16, MYO9A, NAGLU, NBPF1, NCAPG, NCKIPSD, NDC1, NDUFAF3, NDUFS4, NEDD4, NEIL2, NEMF, NEO1, NF2, NFATC2IP, NGEF, NICN1, NLGN1, NMD3, NME6, NMT1, NOS3, NPAS3, NPIPB7, NPIPB8, NPIPB9, NPNT, NSD1, NSF, NUP42, NUP98, NUPR1, OPHN1, OR2B8, OSBPL11, P2RX5, P2RY12, P4HTM, PADI2, PAM, PAXBP1, PCCA, PCNA, PDE1A, PDE7B, PDLIM2, PDZRN4, PGAP4, PHACTR1, PINK1, PIP4K2A, PITPNC1, PKLR, PLA2G6, PLCB4, PLCD3, PLEKHH3, PLEKHM1, POC5, POLG, POLR1H, POM121, PPIP5K2, PPP1R18, PRAG1, PREX1, PRKAR2A, PRKD3, PRKN, PROM2, PRP4K, PRR15L, PRRC2B, PRSS3, PRSS36, PRSS53, PRTG, PSMC3IP, PSMG2, PTEN, PTPN2, PTPRN2, PYDC1, QRICH1, RAB44, RALGAPA2, RAPGEF5, RBM43, RCAN2, RCAN3, RETREG3, RFX2, RGS22, RHOA, RIT1, RLBP1, RNF111, RNF141, RNF39, ROBO2, RPL6, RPP21, RSPRY1, RUNX2, RUSC1, SALL4, SAMD3, SAR1B, SBK1, SBSPON, SCAF11, SCAMP3, SCUBE1, SDHB, SEH1L, SEMA3F, SERBP1, SERGEF, SETD1A, SFXN5, SGF29, SH2B1, SH3GL2, SIPA1L1, SLAIN2, SLC16A8, SLC17A5, SLC26A6, SLC2A1, SLC2A13, SLC35B1, SLC35B4, SLC35F2, SLC35G6, SLC50A1, SLC9A8, SMC6, SMYD3, SNCA, SNED1, SNORC, SNRK, SNRNP48, SOWAHB, SPAG16, SPATA13, SPATS1, SPECC1, SPI1, SPNS1, SPPL2C, SPPL3, SPRYD3, SPTSSB, SRPK2, STON2, STPG2, STX1B, STX4, SUGP1, SULF2, SULT1A1, SULT1A2, SYN3, SYNE1, SYNE3, SYNJ1, TBC1D1, TBC1D19, TBC1D4, TBC1D5, TBL1X, TCP10L, TCTA, TDRD12, TDRD3, TEAD1, TEX2, TEX9, THAP10, THBS3, TIAM2, TMEM102, TMEM132B, TMEM132D, TMEM163, TMEM184B, TMEM230, TMUB2, TNFSF12, TNFSF13, TNNI3K, TNRC6A, TNS1, TOP1, TOP6BL, TRAPPC12, TRDN, TRIM26, TRIM27, TRIM31, TRIM40, TRPM1, TSPAN5, TSPAN8, TTBK2, TTLL11, TTLL7, TTN, TUBG1, TUBG2, TUBGCP3, TUFM, TXNDC15, UBAP1, UBE2R2, ULK4, USP54, UTP20, VAMP4, VARS2, VEPH1, VKORC1, VOPP1, VPS13C, VPS8, VSIG10, WDFY3, WDPCP, WDR6, WDR7, WIPF1, WNK4, WNT3, WRN, YIPF1, YIPF7, YY1AP1, ZBTB4, ZFP57, ZFPM2, ZKSCAN3, ZKSCAN4, ZKSCAN8, ZNF165, ZNF215, ZNF391, ZNF407, ZNF514, ZNF521, ZNF589, ZNF638, ZNF646, ZNF668, ZNF718, ZNF768, ZNF827, ZNF83, ZRANB3, ZSCAN23, ZSCAN26, ZSCAN31, ZSCAN9, ZYG11A

Column: 41531_2024_659_MOESM3_ESM.xlsx-Supplementary_Table_13-Unnamed_1
Genes (556): A2ML1, AASS, ABHD12B, ABLIM3, ACAT2, ACD, ACOX2, ACP2, ACP3, ACSS2, ACTA2, ACTG2, ACTN3, ADAD2, ADAMTS10, ADGRB3, ADM5, ADRA2C, AFP, AGRN, AGTRAP, AKR1C3, ALDH1A3, ALG12, ALKAL2, ALOX5, AMZ1, ANGPT1, ANKRD1, ANKRD13D, ANKS3, ANO8, ARHGAP22, ARHGAP23, ARHGAP33, ARHGAP36, ARHGAP45, ARRDC4, ARSA, ARTN, ASPHD1, ATOSA, ATP2B4, ATP5MG, B3GALT4, B3GAT1, B3GAT3, B4GALNT4, BAIAP2, BCAR1, BCHE, BCL6, BHLHA15, BNIP3L, BOC, BORCS6, BSN, C10orf105, C11orf68, C12orf57, C16orf89, C19orf81, C1QL3, C1QTNF1, C1QTNF4, C1orf216, C4orf33, C6orf141, CACNA1C, CACNB3, CAMSAP3, CARD10, CARD19, CASQ1, CATSPERH, CCDC120, CCDC137, CCDC141, CCDC142, CCDC17, CCDC177, CCDC191, CCDC80, CCDC86, CCNQ, CCSER1, CD109, CD248, CDT1, CEND1, CENPM, CENPX, CEP70, CFAP119, CFAP92, CHCHD2, CHD4, CHMP1A, CHMP4C, CHST7, CIMAP3, CISH, CLDN3, CLDN6, CLMN, CNNM1, CNTN1, COL17A1, COL1A1, COL24A1, COL25A1, CPLX2, CRTC1, CRYBG1, CSDC2, CSKMT, CSRP1, CXXC1, D2HGDH, DACT2, DBNL, DDX60, DDX60L, DGCR2, DHRS13, DHRS3, DHRS4, DLG2, DLGAP3, DMAP1, DMPK, DNAJC6, DNASE1, DNPH1, DPH7, DPM2, DRD2, DUSP23, DYNLT5, E2F4, EEF1AKMT4, EFHC2, EFHD1, EFNA2, EFNB1, EFS, EHHADH, EIF4A2, EIF5AL1, EMC10, ENHO, ENO3, ENTREP3, EPHA6, ERG28, ERVH48-1, ESYT2, FAM110A, FAM162A, FAM184A, FAM193B, FAM20A, FAM222A, FAM228B, FBXL15, FBXO44, FBXW12, FCHO1, FCSK, FGFBP3, FIZ1, FMN1, FNDC10, FOXO4, FPGS, FSCN1, FZD1, FZD9, GABRG1, GAD1, GBX2, GGT7, GIT1, GLI1, GLIS2, GLT8D2, GNAL, GNB3, GNG3, GPR146, GPR162, GPR26, GPSM2, GRIN2A, GRM2, H1-4, H2AC11, H2AC6, H2BC11, H2BC12, H2BC14, H2BC18, H2BC7, H3C10, H3C6, H4C5, H6PD, HCFC1, HCFC1R1, HCK, HELB, HELZ2, HERC3, HERPUD1, HESX1, HIC1, HMCN1, HMGCL, HMX2, HRAS, HS3ST2, HSPE1, HTR2C, HYAL1, HYAL3, ID2, ID3, IFI16, IGSF8, IL17RE, IL21R, INPP5E, INTS1, IRGQ, ISOC2, ITGA4, IZUMO2, JAG2, JUN, JUP, KCNC3, KCNG1, KCNJ11, KCNQ1, KCNQ5, KDM7A, KIF25, KLHL10, KLHL21, KLK7, KMT2D, KMT5C, KPTN, LAMA5, LANCL2, LARGE2, LCMT2, LDLRAD2, LENG8, LHFPL6, LINGO1, LMO7, LMTK1, LPCAT4, LRRC4B, LRRC55, LRRC8A, LRWD1, LZTS2, M1AP, MAFK, MAGI2, MAP3K11, MAPK7, MCM8, MCOLN3, MED15, MEDAG, MEOX2, METTL1, METTL23, MEX3D, MICAL2, MICALL2, MIGA2, MLST8, MLXIPL, MMEL1, MN1, MOGS, MRPL52, MRPL55, MST1R, MSTO1, MT2A, MYL7, MYL9, MYRF, MZF1, MZT2A, NBEAL2, NCKIPSD, NDRG1, NDUFB8, NEFL, NEURL4, NFKBIB, NFKBID, NNAT, NOS3, NPIPB3, NPIPB5, NPTX1, NR1I3, NRTN, NSUN5, NTN1, NTN4, NTS, OGFOD2, OGFR, OLIG3, ONECUT1, OXLD1, P3H2, P4HA1, PAH, PAPPA2, PCDH11X, PDLIM4, PDZD4, PEMT, PER1, PFAS, PGAP2, PGGHG, PGM1, PHETA1, PHLDA3, PHYH, PHYHIP, PIM3, PITPNM2, PKNOX2, PLA2G4A, PLAT, PLCG2, PLD1, PLEKHF1, PLEKHH2, PLK2, PLXNA4, PLXNB1, PLXNB3, PNCK, PNMA6A, POC1B, POLE4, PPP1R13L, PPP1R16A, PPP1R3C, PPP2R5B, PPRC1, PRKAA2, PRKCH, PRKG1, PROS1, PRR22, PRR5, PSMA8, PTGES2, PTPRM, PUS1, PVALB, PWWP3B, PYCR2, QPCTL, QRICH1, RAB27B, RAB34, RABEP2, RABGGTA, RAI1, RASEF, RASGRF1, RASSF1, RASSF10, RBM24, RHOBTB3, RHOG, RHOXF1, RIMBP2, RIN1, RING1, RNASET2, RNF208, RNF215, RORA, RPL26, RPP25L, RRP7A, RRS1, RSPH9, RSPO4, RTL5, RYR1, SACK1B, SAMD10, SATL1, SCAPER, SCARF2, SCGB3A2, SCUBE3, SDSL, SEMA3E, SEMA4A, SEMA5A, SEMA6D, SEPTIN6, SERPINB9, SERPINF2, SETD1B, SF3B4, SFXN5, SGPL1, SH2D3C, SH3GL1, SHISA3, SIT1, SLC12A4, SLC12A8, SLC15A1, SLC17A9, SLC1A1, SLC1A6, SLC22A17, SLC29A4, SLC2A3, SLC35H1, SLC4A2, SLC4A7, SLC68A1, SLCO1A2, SLCO4A1, SLIT2, SMARCA2, SMIM10L2A, SMIM14, SMOC1, SNAPC2, SNAPC4, SNX25, SOX8, SPAG17, SPATA18, SPINK5, SSNA1, ST3GAL6, ST6GALNAC4, ST6GALNAC5, ST8SIA1, STK32A, STK36, STK40, STMN2, STRA6, STX1A, SYP, SYS1, TCF15, TCP11L2, TDRD7, TERT, TESK1, TGIF2, TGM2, THAP7, THSD7B, TIA1, TIE1, TLCD3B, TLDC2, TLE2, TMBIM4, TMC6, TMEM147, TMEM200C, TMEM234, TMEM240, TMEM269, TMEM276, TMEM39B, TMEM52, TMEM63A, TMEM64, TNMD, TNS2, TOP3B, TP53I3, TP73, TPCN2, TPRA1, TRABD, TRANK1, TREX2, TRIM41, TRIM47, TRMU, TRPA1, TSEN54, TSNAXIP1, TTBK1, TUBA1A, TUBB2A, UGT3A1, ULK1, UNC5C, USH1C, USP9X, UTRN, VIM, VIPR2, VPS13A, VPS13C, VPS37D, WASHC1, WDFY1, WDR24, WDR4, WDR6, WDR72, WDR73, WNT9A, WTIP, ZACN, ZC3H3, ZFP69B, ZNF160, ZNF185, ZNF20, ZNF276, ZNF296, ZNF354A, ZNF385B, ZNF414, ZNF423, ZNF444, ZNF460, ZNF516, ZNF518B, ZNF574, ZNF593, ZNF70, ZNF724, ZNF787, ZSCAN23
